Source: Rummagene, which extracts columns of genes from supplementary tables. Genes are given as human symbols even where the study used another organism, and not in the table's order.

Genes (13): AKT1, EGFR, FOS, HRAS, JUN, KIT, KRAS, MOS, MYC, PIK3CA, RAF1, ROS1, SRC
Column: 132.nxml-Table_1-Human_protein

Paper: PMC11789494
